Paper: PMC5896562 (part 53 of 67)
Gene lists read by software from the paper's tables and supplementary files (Rummagene). Names were converted to human gene symbols, whatever the organism studied; row order is not kept.

Column: NIHMS882515-supplement-Supp_Table_4.xlsx-GSEA_Genesets_Analyzed-PTRH2
Caption: to annotate differentially enriched biological pathways (Fig. 2b, c, Extended Data Fig. 4, and **Supplementary Table 4a–f**)
Genes (411): AACS, ABCA7, ACBD3, ACOT13, ACVR1, ACVR1B, ADAM15, ADCY7, ADD3, ADM, AGA, AGGF1, AIFM2, AK9, ALG1, ALG13, AMZ2, ANKRD11, ANKRD40, AP3S1, ARF4, ARF6, ARFGEF3, ARHGAP11A, ARID4A, ARID5B, ARL2, ASAP2, ASTN2, ATP2B1, ATP6V0E1, ATP7A, ATP8A1, B3GNT5, BAIAP3, BAX, BAZ2B, BBOX1, BICD2, BMS1, BNIP3, BTG1, BTG2, BTG3, C21orf91, CALD1, CALM3, CAPRIN1, CCDC136, CCDC28A, CCNA2, CCND1, CCT7, CD59, CDC45, CDC6, CDC73, CDK1, CDKL5, CDKN2C, CDT1, CEBPB, CHD3, CHST15, CILK1, CITED2, CKAP5, CKS2, CMSS1, CNTN1, COXFA4, CPAP, CREB1, CRIM1, CSPG5, CTDP1, CTH, CTSA, CUX1, CYB561, CYP4V2, DAP3, DAPK3, DCAF4, DCAF8, DDIT3, DDR1, DECR2, DEDD, DHX9, DIDO1, DLX6, DNM1L, DNMBP, DOCK5, DPP8, DUSP5, DYNLT3, DYRK1B, E2F2, EBNA1BP2, EFHD1, EIF3J, ELOVL1, EML4, ENO1, ERF, ERG28, ETV1, FBXL5, FBXO21, FECH, FGFR3, FIGN, FMO5, FNBP1L, FOSL1, FSD1, FURIN, FZD1, GALNS, GAS7, GCAT, GEMIN6, GFPT1, GGA2, GJB1, GLA, GLIS2, GNE, GNL2, GNL3L, GOLT1A, GOSR1, GPS1, GRK4, GSN, GSTP1, GTF3A, GTPBP4, H2AC20, HDAC1, HDAC2, HECA, HELLS, HERC2, HEXB, HEY1, HIGD1A, HIRA, HK2, HOMER3, HS6ST1, HYOU1, ICA1, ID2, IDH3A, IDI1, IDS, IFFO1, IFIT3, IL23A, INTS9, IP6K2, IRAK1, ISG20, ISOC1, ITGA7, ITGAE, ITGB3BP, KAT6B, KBTBD2, KCNN4, KCTD13, KDM6B, KLHDC3, LAMTOR4, LAMTOR5, LANCL1, LGALSL, LIMD1, LMNA, LMTK1, LMTK2, LONRF1, LSM1, LSM5, LTB4R2, LYST, MADD, MAML2, MAP9, MAPK11, MARCKS, MARK2, MBD2, MCCC2, MCMBP, MDH1, MERTK, MGST3, MICOS10, MNAT1, MOCOS, MOCS3, MPST, MSTO1, MT2A, MTOR, MVD, MYO16, NCKAP1, NCLN, NCOA2, NDC80, NDUFA9, NETO2, NFE2L1, NFIX, NFYB, NFYC, NOP56, NOTCH2, NR0B1, NRXN1, NUMBL, NUP153, OR1E1, ORC2, PAK1, PAQR4, PCBD2, PDE4B, PDE4DIP, PDHB, PDLIM4, PDLIM5, PELP1, PER1, PES1, PEX1, PEX6, PFKFB2, PHC2, PHLDA2, PI4KA, PIGU, PIK3CA, PIK3CB, PIK3IP1, PINK1, PJA2, PLTP, POLD4, POLE2, POT1, PPIH, PPIP5K1, PPM1F, PPP1R7, PPP4C, PRDX3, PRKCD, PRKCE, PRKD1, PRKX, PSMD7, PTK2, PTP4A1, PYCARD, RAB2A, RAD51C, RB1, RBBP7, RBM5, RBM6, RBMS3, RBPMS, RBX1, RCL1, RER1, RFC1, RFC3, RFNG, RFX2, RFX5, RGS16, RHOA, RNF144A, RNF150, ROBO1, ROBO2, RPL35A, RPS13, RPS28, RPS9, RRAS, RSF1, RTF1, RTP4, RUVBL1, RXRG, SALL1, SAP18, SCAMP5, SCARA3, SCO2, SCOC, SCRN1, SCUBE2, SDC4, SDHB, SERINC3, SERP1, SESN2, SH3BGRL2, SH3TC2, SHISA5, SHLD1, SIAH1, SIAH2, SIRT2, SIX1, SKIL, SLC1A3, SLC20A1, SLC25A10, SLC30A1, SLC35E4, SLC39A6, SLC5A3, SMARCC2, SMIM13, SMPD1, SMPD4, SNF8, SNN, SNW1, SOBP, SORL1, SOX4, SPATA2L, SPATA6, SPP1, SPTBN1, SRC, SRI, SSB, SSPN, SSRP1, STAM, STAMBP, STAT1, STC2, STXBP6, SUGT1, SYNCRIP, TAP2, TBC1D13, TBC1D9, TCEAL9, TCF19, TCN2, TEAD4, THOC3, THRAP3, TIMM8B, TIMP2, TM7SF2, TMC6, TMEM62, TMF1, TMPO, TNS2, TOP1, TOP2A, TRAF4, TRAPPC1, TRIM37, TRIP10, TSC1, TSC22D1, TSKU, TSPYL2, TTYH1, TWF1, UBA52, UBE2B, UBE2O, UBE2V1, UBQLN4, UGDH, UPP1, USP13, VARS1, VBP1, VRK3, WAPL, XPO7, YIPF6, YWHAE, ZDHHC17, ZDHHC2, ZNF106, ZNF395, ZNF430, ZNF449, ZNF585A, ZNF614, ZNF672, ZNF711

Column: NIHMS882515-supplement-Supp_Table_4.xlsx-GSEA_Genesets_Analyzed-ATP6V1D
Caption: to annotate differentially enriched biological pathways (Fig. 2b, c, Extended Data Fig. 4, and **Supplementary Table 4a–f**)
Genes (408): ABHD2, ABHD6, ABL1, ABL2, ACAD8, ACBD3, ACO1, ADAM17, ADAM19, ADI1, ADM, ADRA1A, AKAP9, ALG3, ANKH, ANP32A, AQR, AR, ARID5A, ARIH2, ARL1, ARNT2, ATP13A2, ATP2B1, ATP5MJ, ATP5PB, B4GALT6, BCL2L11, BCS1L, BICD1, BLTP1, BMP1, BMPR2, BOP1, BRCA2, BTG2, BTRC, BUB1B, C11orf58, C2CD2, C3orf52, CA8, CACUL1, CAPNS1, CASP6, CCDC82, CCDC88A, CCDC93, CCN2, CCNC, CCND1, CCNL1, CD151, CDC20, CDC42SE2, CDK2, CDKN2C, CEBPD, CELF2, CENPN, CHAMP1, CHCHD10, CHEK1, CHIC1, CIAO1, CILK1, CLN8, CLPX, CNPY3, COG6, CPD, CPEB4, CPOX, CREB1, CRY1, CSNK1G2, CTBS, CXCR4, DAD1, DDR2, DEDD, DERL2, DHTKD1, DKC1, DLST, DLX5, DNAJB9, DNAJC10, DOCK11, DOCK6, DOCK8, DUSP5, E2F3, EBP, ECHS1, ECPAS, ECT2, EDARADD, EFCAB14, EFNB2, EIF1AX, EIF4B, ELOVL5, EMP1, ENO3, ENPP2, EPHB4, EPRS1, ERCC3, ERLIN1, ERP29, ETFA, ETFRF1, ETNK1, ETS2, FA2H, FAF1, FAM13A, FAM162A, FAM53B, FASTKD3, FBXO7, FCHSD2, FES, FGD6, FGL2, FKBP9, FTL, FUT8, FXYD3, FYN, G3BP1, GADD45B, GALNT10, GALNT3, GFPT1, GFPT2, GGA3, GINS3, GJB2, GLS, GNAO1, GPR153, GPX8, GRAMD1A, GRK5, GRPEL1, GSTZ1, GTF2H3, GUSB, GYG1, HAPLN1, HAPLN3, HAT1, HDAC9, HELLS, HIVEP3, HMBS, HOXD1, HP1BP3, HTRA2, IFI44, IKBKG, INHA, IPO5, IRAK2, ITGA6, ITGB3BP, JAK2, KCNMB4, KHDRBS3, KIAA1549L, KIF9, KIT, KLF11, KPNA4, KRABD4, KRI1, KRT10, LDAF1, LGALS3, LHFPL2, LIPG, LMCD1, LMNA, LRCH3, LSR, LYAR, MAN2B1, MAOA, MAP1S, MAPRE3, MATCAP2, MBNL2, MBTD1, MCC, MCM4, MDH2, MED27, MEST, MFAP2, MFGE8, MGAT2, MICB, MMP2, MRPL13, MRPL2, MRPL4, MSH6, MTF1, MTHFD1, MTHFD2, MUL1, MXI1, MYL5, MYLK, NADK, NBEAL1, NDUFA2, NDUFAF4, NDUFS6, NET1, NF1, NFIA, NFKBIA, NFX1, NFYA, NIPAL3, NKAIN4, NKX2-2, NOSIP, NOTCH1, NOTCH2, NTMT1, NUCKS1, NUCLEOLIN, NUFIP2, NUP37, NUP98, OCLN, OLA1, OPCML, OR1E2, PAFAH2, PAK2, PALLD, PAX8, PCBP2, PCDHAC2, PCSK6, PDE6D, PDE8A, PDF, PDGFC, PDLIM5, PDS5B, PEG10, PEX3, PIGF, PIGT, PIK3CB, PIK3CD, PKMYT1, PLEKHB2, PLK1, PLK2, PLOD1, PNPO, POLD3, POLE2, POM121, POU2F1, PPIG, PPM1E, PPOX, PPP1R9B, PRAG1, PRDX2, PRDX3, PRIM1, PRKCSH, PRKCZ, PSMD10, PSMD8, PSME4, PTBP2, PTGR3, PTTG1IP, RAB15, RAB2A, RABGAP1, RACK1, RAD51C, RALY, RARS1, RASAL1, RASSF4, RASSF5, RBPMS, RDX, RESF1, RFLNB, RFX3, RHOB, RNF144B, RNF24, RPL17, RPL7A, RPS14, RRAGA, RRM2, RRN3, RRP8, RXRA, SAMM50, SCG5, SCHIP1, SCRN1, SEMA3B, SEMA3C, SEMA4F, SEMA5A, SET, SH3KBP1, SLC25A15, SLC25A16, SLC25A17, SLC25A22, SLC25A4, SLC37A4, SLC5A6, SLC66A2, SLC6A9, SLC7A6OS, SLPI, SMAD3, SMARCC1, SNRNP48, SNRNP70, SNRPD3, SNRPF, SNW1, SPG7, SPINT1, SRI, SRSF11, SSX2IP, ST6GALNAC2, STARD4, STEAP1, STK11, STK32A, SUPT3H, SWAP70, SYNCRIP, TAGLN2, TGFB3, TKT, TMBIM4, TMBIM6, TMC6, TMED10, TMEM106B, TMEM120B, TMEM154, TMF1, TMT1B, TNFRSF19, TOM1L2, TOMM34, TOP2A, TOP3A, TPM1, TPMT, TPRG1L, TRA2A, TRIOBP, TRIP13, TSC1, TSEN34, TSPYL2, TTYH2, TXNIP, TYMS, UBC, UBE2C, UBE2D1, UBE2E1, UFD1, USP48, UST, UTP15, VAMP3, VAPB, VPS11, WDR54, WWTR1, XPO1, XPOT, XYLT1, ZBTB14, ZC3H3, ZNF101, ZNF226, ZNF254, ZNF652, ZNF658, ZSCAN16

Column: NIHMS882515-supplement-Supp_Table_4.xlsx-GSEA_Genesets_Analyzed-MRPS36
Caption: to annotate differentially enriched biological pathways (Fig. 2b, c, Extended Data Fig. 4, and **Supplementary Table 4a–f**)
Genes (403): ABHD17A, ABRACL, ACACA, ACVR1B, ADAM19, ADGRA3, ADIPOR1, ADISSP, ADM, AGPS, ALAD, ALG1, ANKRD50, ANP32A, ANTXR2, ANXA7, APAF1, APPBP2, AR, ARF6, ARHGAP1, ARRB2, ARRDC2, ATF2, ATF3, ATF4, ATF5, ATF6, ATF7, ATIC, ATP13A3, ATP1B1, ATP5F1E, ATP6V0D1, ATP6V1A, AZGP1, BCKDHA, BCLAF1, BNIP3L, BRAT1, BTG3, BTN3A1, C6orf62, CACNB1, CCN2, CCND1, CCNE1, CCNG1, CD9, CDC25C, CDCA2, CDK10, CDK13, CDK4, CDK5, CDK7, CDKN2AIP, CDKN2C, CDKN2D, CEBPZ, CENPF, CENPU, CEP135, CERT1, CHN1, CLNS1A, CNOT7, CNP, CNRIP1, CNTN1, COA6, COL6A2, COPA, COXFA4, CRKL, CS, CST3, CTHRC1, CXCR4, CYBC1, DDAH1, DESI1, DHDDS, DICER1, DKC1, DMXL2, DNAJB4, DNAJC3, DNM1L, DNMT1, DOCK10, DPAGT1, DRC9, DSCAM, DUSP3, DUT, DZIP3, E2F5, ECD, EDIL3, EFHD2, ELP3, ELP4, ENAH, ENG, EPHX2, ERCC1, ERCC2, ERCC4, ERO1B, ESPN, ETS2, ETV5, EWSR1, EXO1, FABP7, FAM13A, FARSB, FBL, FBLN7, FER, FHL1, FKBP7, FKBPL, FOSL1, FOXJ3, FOXN3, FRK, FRRS1, FRYL, GAA, GALNT3, GCLC, GGH, GPD1L, GPR158, GPR21, GSTM3, GTF2F1, GTF2I, GTF3C2, GTF3C5, GXYLT2, H2BC11, HDAC1, HDAC6, HEATR1, HERC5, HEY2, HIBCH, HIP1R, HIVEP3, HK2, HMOX1, HOXA13, HPCAL1, HPF1, HSP90B1, HSPB1, HTT, ICAM1, IER2, IFIT1, IFNAR1, IFNAR2, ILF2, IMMP1L, IQCE, ISCU, ITPKC, IVNS1ABP, JRK, JUN, KAT6A, KAZN, KCNN4, KDM6B, KITLG, KLF10, KLF5, KLHL21, KMT5B, KNL1, KRIT1, LAMA3, LBH, LDLR, LEMD2, LIG3, LIN7B, LPIN1, LPP, LRPPRC, LRRC41, LRRFIP1, MAL, MAN1B1, MAPK12, MAPK9, MAPKAPK5, MASTL, MCCC2, MCL1, MCM4, MCM5, MDH1, MED30, MICAL2, MKNK2, MMP11, MPZL1, MRPS18B, MSH2, MTHFD1, MYBL1, MYEF2, MYLK, MYO1D, MYO5B, MZT1, NADSYN1, NCAPG2, NDC80, NDUFA5, NDUFB5, NECAP1, NF2, NFAT5, NFIC, NFKB2, NME1, NOLC1, NONO, NOP56, NOTCH4, NSF, NUAK1, NUDCD2, NUP42, NXF1, OBSCN, ODC1, OSGEPL1, OXR1, PAFAH2, PARD6B, PAX6, PDE6D, PDHA1, PDLIM1, PDLIM4, PFDN6, PHF3, PHKA2, PIK3CD, PIK3R1, PIM1, PIP4K2B, PLA2G4A, PLEKHF2, PLPP1, PMM1, POLA2, POLE2, POLH, POU2F1, PPM1D, PPP1R14A, PPP1R15A, PRDX2, PRIM1, PRKCZ, PRMT7, PRNP, PSAP, PSIP1, PSMD9, PTPN1, PTPRK, PTPRO, PUSL1, QSER1, RAB1A, RAB3GAP2, RABGAP1, RALBP1, RALGDS, RAPGEFL1, RARB, RASSF1, RBKS, RBPMS, RCC2, REEP1, REEP2, RFC5, RHBDD2, RHOB, RHOT1, RHOT2, RIF1, RIT1, RNASE4, RNF7, ROCK1, RPL36AL, RPL4, RPS15, RPS6KC1, RRM1, S100A6, SAMHD1, SCAMP2, SCD, SCMH1, SDC4, SEC61A1, SEMA4A, SENP2, SEPHS2, SERPINI1, SESTD1, SGK1, SIMC1, SLC16A10, SLC16A3, SLC17A5, SLC20A1, SLC35A1, SLC35A3, SLC39A7, SLC5A3, SLC7A5, SMCHD1, SMOX, SNX7, SOCS2, SOCS6, SORL1, SOX10, SPIRE1, SPRED2, SPTAN1, SPTBN2, SREBF1, SRP68, SRXN1, SSPN, ST6GALNAC4, STIL, STX12, SUGT1, SYNM, TARBP1, TCAF1, TCF3, TCF7L1, TENM2, TFDP1, TFG, TFRC, TGFBRAP1, TJP2, TLN1, TMCC3, TMED10, TMEM164, TMEM165, TMEM47, TMEM50B, TMEM64, TNFRSF12A, TRAP1, TRIB1, TRIM33, TRIM52, TRIP13, TRMT6, TRNAU1AP, TRNT1, TSLIG3A, TST, UBE2D3, UBE2E3, UBE3B, UBR4, UCHL1, UCK2, UTP3, VHL, VWA8, WDR20, WWC2, YKT6, YWHAB, ZBED5, ZC3H6, ZDHHC20, ZFP36, ZKSCAN1, ZNF117, ZNF160, ZNF700

Column: NIHMS882515-supplement-Supp_Table_4.xlsx-GSEA_Genesets_Analyzed-OXCT1
Caption: to annotate differentially enriched biological pathways (Fig. 2b, c, Extended Data Fig. 4, and **Supplementary Table 4a–f**)
Genes (405): AASS, ABCA3, ABCD3, ABL1, ACAD8, ACO2, ACTR2, ADAM22, ADCY9, ADRB2, AEBP1, AGO2, AHCY, AHCYL1, AIMP2, ALG1, ANGPT1, ANKRD17, ANLN, APBB2, APOOL, ARNT, ASL, ATP23, ATP5PF, ATP6AP2, ATRX, ATXN10, AVEN, B4GALT5, BAZ1A, BBS12, BID, BPGM, BRD2, BRSK2, BUD23, C1orf54, C5, CASP3, CASP6, CASP8, CCDC186, CCDC88A, CCN1, CCNE2, CD55, CD83, CDC25A, CDC37L1, CDC42, CDC42EP3, CDCA7, CDK17, CDKN1C, CDKN2AIP, CEBPG, CENPA, CEP76, CHD8, CHMP3, CHPT1, CIT, CLMB, COL12A1, COL3A1, COMT, CREBZF, CRIM1, CSE1L, CXCR4, CYBRD1, CYCS, DAB2, DAP, DDIT4, DDR2, DDX39A, DDX42, DERL1, DGKA, DIAPH1, DNAJC1, DNM1L, DOCK9, DOK4, DOP1B, DPY19L4, DPYSL3, DR1, DVL1, DYRK2, E2F1, ECE1, ECI2, EFHD2, EGR2, EIF3J, EIF4H, ELOC, ELP3, EMC7, EPB41L2, ERBB3, ERCC3, ERCC4, ERLIN2, ETS2, EXOC5, EXT1, EYA3, FADS2, FADS3, FAM91A1, FASTKD4, FBXL19, FBXO9, FCHO2, FEZ2, FGF7, FOS, FOSL1, FOXO4, FURIN, FXR1, G6PC3, GAMT, GCLC, GEMIN6, GEMIN7, GFOD1, GJC1, GLIS2, GLMP, GMFB, GNAO1, GNPDA1, GRB2, GSDME, GTF3C4, H2AZ2, H2BC18, H2BC5, H4C3, HASPIN, HCFC1, HDAC5, HDAC8, HDGFL3, HELQ, HLA-DPB1, HPS3, HSPA1B, IDH3A, IDS, IFITM1, IFITM3, IFRD2, IFT20, IGF2BP3, IL1RAP, IL27RA, INO80C, INTS6, INTS6L, INTS8, ISG20, ITGA2, JOSD1, JPT1, KIDINS220, KIF16B, KIF2C, KIF5B, KLHL23, KLHL7, KLHL9, KRT18, LAPTM5, LARP6, LCAT, LDHD, LDLRAD3, LIF, LIN37, LRPPRC, LTA4H, LTBR, LYRM9, MAFG, MAGED2, MAN1C1, MAP3K5, MAP4, MAPK13, MAPRE2, MBNL1, MEIS1, MLLT10, MR1, MRPL48, MRPL57, MRPS18C, MSMO1, MX1, MXD1, MXD3, MYB, MYC, MYL6, NAB1, NARF, NAT1, NDUFA5, NDUFS8, NEMF, NFASC, NME1, NME6, NOL3, NOTCH4, NR1H2, NR2F2, NRTN, NSD2, NSMCE1, NSUN5, NUP214, NUP62CL, OSBPL1A, PABPC1L, PAK1, PAK1IP1, PAN2, PARP1, PAX8, PBK, PCK2, PEA15, PEBP1, PGAP2, PHF6, PICK1, PIGS, PIK3C2B, PIK3R1, PIK3R2, PIK3R3, PITRM1, PKP2, PLCB4, PLEKHF2, PLEKHG3, PLOD1, POLD1, PPAT, PPFIBP1, PPIE, PPM1D, PPP2R1A, PPP2R2D, PPP2R5A, PRIM2, PRKACA, PRKAR1A, PRKCE, PRKRIP1, PRKX, PRMT2IP, PROM1, PROS1, PRPS1, PRRC2C, PRUNE2, PSAT1, PSMB6, PSMD10, PSMD4, RAB18, RAB5A, RABL2A, RACK1, RAD21, RALB, RAMP1, RB1, RBL1, RBPMS, RCOR1, RDH11, RECK, RFK, RGS14, RHBDD2, RHBDF2, RHOT2, RIDA, RIMOC1, RNF217, RNF44, RNF5, RPL22, RPS15A, RSF1, S100A1, SARM1, SASH1, SATB2, SCCPDH, SCN1B, SEC23A, SEMA6D, SERAC1, SF1, SFPQ, SFRP1, SGSM3, SIRPA, SKAP2, SKIC3, SLC25A13, SLC25A28, SLC52A2, SLC6A8, SLC7A11, SLC7A2, SLITRK5, SMAD1, SMAD7, SMARCC1, SMARCC2, SMIM8, SMOC1, SMPD4, SMUG1, SOCS3, SORBS2, SORL1, SOS1, SOX2, SPC25, STARD8, STC1, STK10, STK4, STMN1, STXBP2, STXBP6, SYDE2, SYTL2, TALDO1, TANC1, TBC1D13, TCP11L2, TERF2, TFRC, TGFB3, TGFBR2, TGS1, THEM6, TMEM106C, TMEM8B, TMEM97, TMT1A, TMX4, TNFRSF19, TOMM22, TOMM40, TOP6BL, TOR1A, TRIB3, TRIO, TRIP6, TSC1, TTK, TUBD1, TUFT1, UAP1, UBAC1, UBE2QL1, UBE2T, UBFD1, UBL3, UMPS, UQCRC1, UVSSA, VDAC3, VDR, VHL, WARS1, WHR1, WIPI1, XYLT2, YWHAZ, ZBTB39, ZCCHC14, ZDHHC11, ZFP1, ZFTRAF1, ZHX2, ZMAT1, ZMAT3, ZMYM2, ZNF202, ZNF703

Column: NIHMS882515-supplement-Supp_Table_4.xlsx-GSEA_Genesets_Analyzed-TRIM45
Caption: to annotate differentially enriched biological pathways (Fig. 2b, c, Extended Data Fig. 4, and **Supplementary Table 4a–f**)
Genes (397): AATF, ABL2, ACADSB, ACVR1B, ADAM23, ALG2, ALG3, ANGPT1, API5, APOC1, APP, ARFGAP3, ARHGAP27, ARHGEF26, ASAP1, ATF5, ATF7IP, ATP11A, ATP5PD, ATP6V1B1, AURKA, B3GAT3, B4GALT6, BCAR1, BCL11A, BCL2L13, BCOR, BCR, BIRC5, BLOC1S1, BRAF, BRD2, BRSK1, CALD1, CARD8, CASP3, CAV2, CBFA2T2, CBX7, CCDC59, CCDC88A, CCN2, CCNC, CD74, CDC23, CDC25A, CDC42EP1, CDKN1A, CEBPB, CENPK, CENPO, CEP44, CHTF8, CHUK, CIP2A, CLCN7, CLTC, CLYBL, COL9A1, COPG2, COQ2, COX6A1, CPNE3, CRIP1, CTCF, CTDSP2, CTSB, CXADR, CYB5A, CYB5R3, DAZAP2, DCP2, DCT, DCX, DDR2, DGCR6, DGKE, DHX36, DKK3, DLGAP5, DNAJA1, DNM1, DYRK1B, DZIP3, EDNRB, EEF1A1, EHD3, EIF1AX, EIF1B, EIF4A3, EIF4E, EIF4EBP1, EIF4H, EIF5A2, ELMO3, ELOVL6, ELP2, EMC6, EML2, ENO1, EPHA2, ERCC1, EVI5L, EXT1, EYA1, EZR, F3, FABP6, FAIM, FAM3C, FARSA, FBLN7, FDX1, FEZ1, FKBP9, FLOT1, FOSL1, FOXP2, FUBP1, GALNT11, GALNT2, GAREM1, GAS1, GAS6, GJA1, GLA, GLCE, GMPR, GNAQ, GPATCH2, GPHN, GPRC5B, GPS2, GSTP1, GTF2F1, GTF2F2, GTF3C1, GTF3C3, GTPBP3, H1-6, H2AX, HAT1, HCCS, HIRA, HJURP, HLF, HMGA1, HMGB2, HNRNPA1, HNRNPA2B1, HOMER2, HPRT1, HSP90AA1, HSPA2, HTRA2, ID1, IFNAR2, IGFBP7, IL7R, IMPDH2, IPO4, ISOC1, ITGB3, ITGB8, KAT6A, KCNN2, KEL, KIF4A, KITLG, KIZ, KLHL13, KMT2C, KPNA2, LBR, LGALS3BP, MAD2L1, MAPK12, MBOAT1, MCL1, MDK, METAP1, MFAP3, MKI67, MLYCD, MOB4, MRPS11, MRPS15, MRPS18A, MRPS6, MSH2, MSI2, MSMO1, MSRB1, MT1E, MTCH1, MTF2, MTR, MYL6B, MYO16, MYO18A, NAGPA, NAP1L1, NBPF10, NDUFA8, NDUFS4, NEDD4L, NF1, NFKB1, NFRKB, NFX1, NIN, NLGN4X, NOC4L, NOLC1, NPNT, NPR3, NR4A1, NRBP1, NRP1, NUDT4, NUDT6, NUMBL, NUP62, NUP62CL, NUP85, NXT2, OSGEPL1, OTUD7B, PAFAH1B1, PARVB, PCDH7, PDCD6, PDE4DIP, PDGFRL, PDIA6, PDPK1, PDPN, PEX13, PFKL, PGAM5, PHB2, PHKA1, PIGK, PIGO, PIK3IP1, PIK3R2, PKP2, PLCG1, PLEKHF1, PLSCR1, PLXND1, PNKD, PNMA8A, POLD3, POLE2, POLE3, POLG2, POLR2M, PPP1R18, PPP1R8, PPP2R5B, PRELID1, PRKDC, PRR13, PRR5, PSMA1, PSMB9, PSMD11, PTGES3, PTPN21, PTPRCAP, PTPRF, PURA, PVR, PXMP2, RAB13, RAB22A, RABL2B, RAC1, RAD51AP1, RAMP2, RASSF8, RCN1, RDH10, RDH11, RETSAT, RFC4, RHBDL3, RHEBL1, RHOA, RHOBTB3, RIT1, RNF141, RNF7, RO60, RPN2, RPS16, RSRC1, RUSF1, S100B, SDCBP, SEC14L1, SEC61G, SEC62, SELENOP, SEPHS2, SF1, SFT2D3, SGK3, SHMT1, SKA2, SKP2, SLC12A6, SLC13A3, SLC16A1, SLC16A2, SLC22A4, SLC25A20, SLC37A1, SLC66A3, SLC6A6, SLC9A1, SMARCC2, SMC1A, SMC3, SMG5, SMPD1, SMPD2, SMPDL3B, SNX6, SOCS5, SP4, SPAG8, SPTBN1, SRRM1, SRSF7, SSBP2, STIP1, STK3, STRADB, SYNJ2, SYT11, TAF8, TAF9B, TAP1, TBCB, TCF12, TCF3, TCF7L1, TCIRG1, TEAD4, THBS1, TIMELESS, TLN2, TLR2, TMEM259, TMEM39A, TNPO1, TOB1, TPCN1, TRIP6, TSC22D1, TSPO, TSPYL2, TST, TTYH1, TXLNA, VDR, VIM, VIPAS39, VPS37B, VPS8, VTI1B, WDR45, WDR91, XPNPEP1, XPO7, XRCC4, XRN1, YIPF4, YWHAZ, ZBTB38, ZBTB43, ZC3H12A, ZER1, ZFP36, ZFP36L2, ZMYM2, ZNF180, ZNF326, ZNF814, ZNF827, ZNF84, ZNF85, ZNRF2, ZSCAN31, ZYX

Column: NIHMS882515-supplement-Supp_Table_4.xlsx-GSEA_Genesets_Analyzed-MRPL32
Caption: to annotate differentially enriched biological pathways (Fig. 2b, c, Extended Data Fig. 4, and **Supplementary Table 4a–f**)
Genes (390): ABCF2, ABTB2, ACACB, ACADM, ACVR1B, ADAM9, ADAMTSL1, ADRA1A, AGFG1, AKT2, ALDH3B1, ALDH6A1, ANAPC5, ANGEL1, ANGPTL2, ANKRD28, APOL6, ARFGEF2, ARFGEF3, ARHGAP18, ARHGAP35, ARID5B, ARNT2, ASPSCR1, ATAD2B, ATG3, ATG5, ATP13A3, ATP6V1B1, ATRN, AURKA, AURKAIP1, BABAM2, BBS4, BCAP31, BCL6, BDH1, BMP2K, BRCC3, BRIP1, C1D, CALU, CANX, CAP1, CASP3, CASP4, CASP9, CCDC22, CCNB1, CCND1, CCND3, CCT7, CDC20, CDC25B, CDC42BPA, CDC42EP3, CDCA5, CDKN1B, CDKN3, CELF2, CENPI, CERS6, CERT1, CKS1B, CMPK1, CNN2, COL19A1, COL6A1, COX8A, CREB3L4, CREB5, CRIP1, CSTB, CTCF, CTNND1, CTSA, CTSC, CTSL, CTTNBP2NL, CUL4A, DAB2IP, DCUN1D4, DDX31, DDX3X, DERL2, DGKD, DHFR, DICER1, DNAJA3, DNAJB6, DTL, DTX3L, DUSP10, E2F1, E2F2, E2F4, ECH1, EDC3, EHMT2, EIF3I, EIF4A2, EIF4H, ENG, ENO1, ERI1, ETS1, EWSR1, EXT1, F11R, FABP5, FADS2, FAM13A, FARSB, FCHSD2, FIRRM, FKBP7, FLCN, FLII, FLOT1, FOSB, FOXN2, FOXP2, FRY, FXYD5, GAB2, GABRQ, GALM, GAMT, GCA, GCDH, GCLM, GLIPR2, GLRA3, GLUD1, GNB1, GPATCH2L, GPC1, GPC2, GPX1, GRK5, GSE1, GSK3B, GSPT1, GSTP1, GTF3C4, GTF3C6, H2AC6, HDAC4, HDAC6, HDGFL3, HIVEP3, HMGA1, HMGN5, HNRNPR, HOMER2, HSD11B1L, HSP90AA1, HSP90B1, HSPA1A, HSPA1L, HUNK, IFI16, IFITM1, IKBIP, IKBKG, IL17D, ILF3, INTS3, IQGAP1, IRAK2, ITGA7, ITGB5, ITGB8, JPH1, KBTBD8, KIF23, KLF10, KLK6, L2HGDH, LHFPL2, LIMK1, LMNB1, LRATD2, LRRC8D, LST1, LUZP1, LY96, MAN1A2, MAP3K13, MAP4K3, MAPK3, MAPK4, MAPKAPK3, MAX, MBOAT2, MBOAT7, MCL1, MCMBP, MCRIP1, MCUB, MED24, MEGF10, MELTF, MICALL1, MIER1, MLLT3, MORF4L2, MRE11, MRPS24, MRS2, MT1E, MTDH, MTFR1, MVB12B, MYB, MYBL1, MYL12B, MYO10, MYRF, NBPF1, NCSTN, NDRG3, NDUFA13, NDUFS1, NFE2L3, NFIA, NIPSNAP2, NKAIN1, NKAPD1, NLRX1, NOC3L, NPM2, NR1H2, NRL, NRP1, NT5DC3, NUDC, NUDCD3, NUP85, OLA1, ORC5, OSBPL9, OSCP1, OTULIN, P2RX4, PANK3, PAX6, PCCB, PCDH9, PDE4C, PDLIM1, PDLIM7, PGAP2, PGCKA1, PHLDA2, PHLDA3, PI4KA, PIGL, PIM2, PKN1, PKP4, PLAGL2, PLEKHB1, PLOD2, PMM2, PODXL, POLB, POLD4, POLI, POLR1C, POLR2L, POU6F1, PPM1E, PPM1K, PPOX, PRDM2, PRKAB2, PRKD1, PROM1, PRPF6, PRRG1, PSIP1, PSMA2, PSMD12, PSMD4, PUDP, QNG1, RABL2A, RAD51C, RAE1, RAP1B, RASAL2, RBM14, RCL1, REEP1, REPS2, REXO2, RHOC, RHOF, RIDA, RIPK4, RIT1, RNF114, RPAIN, RPS18, RRP1, RSF1, S100A4, SATB1, SCAMP2, SEC11A, SEMA4A, SF3B3, SFRP1, SLC16A4, SLC1A3, SLC1A4, SLC25A10, SLC25A40, SLC35B1, SLC38A1, SLC38A12, SLC3A2, SLC6A6, SLK, SMARCC1, SMOX, SNRPA, SNTB2, SNX3, SOX12, SP110, SPATS2L, SPON1, SPON2, SRPX, ST3GAL6, ST6GALNAC5, STARD3, STX17, SYNRG, SZRD1, TAF1B, TBL1X, TCF7L2, TERF2, TFPT, TGDS, TGFA, TGFBR2, TIMM8A, TM4SF1, TMA16, TMEFF1, TMEM139, TNPO1, TPM1, TRIB2, TRIP6, TSPYL4, U2AF2, UBA3, UBE2D3, UBE2K, UBE2N, UBE2R2, UBE3C, UCHL1, UGGT1, UMPS, UROS, UTP20, VANGL2, VCL, VDAC2, VPS54, WASF2, WDHD1, WEE1, YBX2, YKT6, ZBTB35, ZDHHC3, ZEB2, ZFP37, ZHX1, ZNF213, ZNF217, ZNF22, ZNFX1

Column: NIHMS882515-supplement-Supp_Table_4.xlsx-GSEA_Genesets_Analyzed-HCCS
Caption: to annotate differentially enriched biological pathways (Fig. 2b, c, Extended Data Fig. 4, and **Supplementary Table 4a–f**)
Genes (382): ABCB8, ABL1, ACADM, ACADVL, ADAMTS1, ADAT2, ADM, AGL, AKR1A1, AKR1B1, AOPEP, APC, ARHGEF6, ARID5A, ARMC6, ARSD, B3GNT2, BAMBI, BAX, BAZ2A, BCORL1, BMPR1B, BTG1, C1GALT1, CADM1, CANX, CAP2, CAPG, CAPN15, CAPN2, CASK, CASP4, CASP9, CAV2, CCDC88C, CD276, CD9, CDC25C, CDC42BPB, CDK18, CDK5, CDK5R1, CDKN2A, CDR2L, CENPE, CEP170B, CEP350, CHMP2A, CIRBP, CIT, CITED2, CKS1B, CKS2, CLINT1, CLIP1, CNN3, COL16A1, COL3A1, CREB5, CREBBP, CROT, CRYZ, CSF1, CUL4A, CXCR4, CYB5A, CYB5B, DACT1, DARS1, DCBLD2, DCTN2, DCTN6, DDAH1, DDR1, DEDD, DHRS7, DHX38, DLG1, DLG3, DNAJC3, DNPEP, DPM2, DPY19L4, DPYSL2, DUSP10, DUSP6, DYRK1A, E2F3, EBP, EDNRB, EFNB3, EGLN1, EIF2B2, EIF2B4, EMP1, ENPP3, EPB41L4A, EPB41L4B, ERAP1, ERCC4, ERCC8, EXOC5, FABP7, FAM174B, FBXO28, FGD3, FHL2, FKBP7, FOXO1, FRZB, FZD2, G6PD, GADD45A, GAS6, GEMIN5, GHDC, GJC1, GLMN, GLUD1, GOLT1A, GPD2, GPM6B, GSR, GSTM2, GSTM4, GTF2E2, GTF3C5, GTSE1, H1-0, H4C8, H4C9, HADH, HBEGF, HBS1L, HDAC3, HMOX1, HNRNPA1, HSBP1, HSD17B10, HSPA9, HTRA1, ID4, INPP1, INPP4A, IRAK2, ISG15, ITGA6, ITGAV, ITPKA, JUNB, JUND, JUP, KIF2C, KIF6, KLF10, KLF4, KLHL27, KRCC1, LAMP2, LDB1, LHFPL2, LIX1L, LMAN1, LPAR1, LPP, LRPPRC, LSAMP, LSR, LYST, MAP3K12, MAP3K20, MAP4K4, MAPKAPK5, MARCKS, MATCAP2, MCM10, MCM4, MDH2, MED15, MED30, MEGF6, MET, MINDY3, MRPL3, MRPL39, MRS2, MYH10, N4BP1, NBN, NCBP2, NCOA3, NDC1, NDEL1, NDUFC2, NDUFV1, NEIL3, NF1, NFE2L1, NFE2L2, NFE2L3, NFYC, NICOL1, NINJ1, NOP16, NOTCH1, NOTCH4, NOVA1, NUCLEOLIN, NUP214, NUPR1, ODC1, P2RX7, P4HA2, PAQR4, PAX8, PBXIP1, PC, PCCA, PCDH7, PCK2, PCLAF, PCMTD2, PDE12, PDE4B, PDK4, PDLIM2, PELI1, PEX2, PHB1, PI4KB, PIGF, PIK3CD, PKM, PKP4, PLCD1, PLK1, PML, POGLUT2, POLD3, PPARD, PPDPF, PPIF, PPM1B, PPP1R11, PRC1, PRDX4, PRKX, PRMT2, PRMT2IP, PROM1, PSMA3, PSMB7, PSMD11, PSMD13, PSME1, PTK7, PTPN21, PTPRJ, PURA, PVR, PXMP2, PYCARD, RABGGTA, RABL2B, RAD51B, RALBP1, RANGAP1, RB1, RBMS1, RCN2, RECQL, REEP1, RHBDF2, RHOT2, RNASE4, RNASET2, ROBO3, RPL23, RPL27, RPL35A, RPL36, RPN1, RPS19, RSRP1, RUNX1, SAFB2, SEC24B, SEC63, SELENOO, SEPHS2, SGK2, SGK3, SHC1, SIX5, SKAP2, SLC16A6, SLC1A3, SLC25A15, SLC25A3, SLC25A36, SLC5A6, SLC67A2, SLC6A8, SLC8B1, SMARCC2, SMARCD3, SNRNP27, SNRPA1, SOX1, SPATA6, SQOR, SRGN, SRP9, SRSF10, SSBP3, ST18, STX7, SUFU, SULF2, SUMO1, TAF7, TAF8, TAGLN2, TANGO2, TARBP1, TBL3, TCERG1, TCF7, TGFBR2, THBS2, TIMM50, TMED2, TMEM245, TMEM97, TNFSF13B, TNIP2, TNPO3, TOR1AIP1, TPCN2, TPD52L2, TRA2A, TRAK1, TRAPPC14, TRIB1, TSPAN5, TSPAN7, TTL, TUBG1, TXNDC17, TXNL1, TXNRD1, TYSND1, UBE2M, UBE2R2, UFD1, UIMC1, USP46, VARS1, VDAC3, VIM, VPS13A, VPS29, VTI1A, WDR19, WDR33, WDR41, WTAP, XBP1, YIPF4, ZBTB33, ZBTB35, ZBTB5, ZC3HAV1, ZCCHC17, ZNF106, ZNF107, ZNF2, ZNF277, ZNF281, ZNF282, ZNF653, ZNF703

Column: NIHMS882515-supplement-Supp_Table_4.xlsx-GSEA_Genesets_Analyzed-NDUFB2
Caption: to annotate differentially enriched biological pathways (Fig. 2b, c, Extended Data Fig. 4, and **Supplementary Table 4a–f**)
Genes (387): ABCF2, ABHD17C, ABLIM3, ACO2, ACVR2B, ADAMTS12, ADIPOR2, ADRB2, AEBP1, AK2, AKTIP, ALG5, AMDHD2, AMMECR1L, AMOT, ANP32A, ANP32B, ANP32E, ANXA2R, ANXA5, ANXA7, APH1A, ARHGAP15, ARHGAP18, ARHGAP27, ASXL1, ATF6, ATP11A, ATP5IF1, ATP5MC1, ATP6AP2, AURKA, BACE1, BACH1, BAK1, BAX, BAZ2B, BCAR1, BCHE, BCL2L11, BHLHE40, BID, BNIP1, BOK, BPGM, BRCA1, BRD3OS, BRD8, BTG1, C19orf12, C19orf25, CAMTA1, CAPN5, CAPZA2, CASP7, CASP9, CCDC71, CCN2, CCNE2, CD83, CDCA3, CDCA7, CDK2, CDK7, CDYL, CENPA, CERK, CERS6, CETN3, CFAP96, CFLAR, CHAF1A, CHN2, CKS2, CLCN5, CLN8, CNTNAP1, COL9A2, CORO1C, COX7A2, CPSF7, CRELD2, CST3, CSTF1, CTBS, CTCF, CTSA, CTSB, CYBB, CYCS, CYFIP1, CYP27B1, DBP, DCTPP1, DDI2, DDIT3, DDX1, DELE1, DERL1, DET1, DFFB, DHRS2, DHX30, DIABLO, DLG4, DLX1, DMRTA1, DNAJB6, DNAJC10, DNTTIP2, DPH2, DUSP18, DYNC2I2, EHF, EIF2B2, EIF2B3, EMC1, ENO1, ENOPH1, EPM2AIP1, ERBIN, ERCC2, ESPL1, ETV5, EWSR1, EXOC2, EXPH5, EXT1, FAM135A, FASTK, FKBP8, FLNB, FNBP1, GAA, GBP2, GCLM, GCSH, GEMIN7, GLA, GNAI3, GNB2, GSPT1, GTF3C2, GYPC, HAPSTR1, HAUS4, HDAC5, HDAC9, HIVEP3, HMGB1, HSPE1, HUNK, ID1, IDH2, IFI44, IGBP1, IGF1R, IKBIP, IKBKB, INF2, IRAK1, IRS1, IRX3, KALRN, KAT2B, KBTBD7, KCNN4, KCTD12, KIF11, KIF20A, KIF23, KPNA5, LARGE1, LARP6, LDHB, LMNB1, LMTK1, LPCAT3, LPL, LRRC58, LRSAM1, LTBR, MAGED1, MAL, MAOA, MAP2, MAP2K4, MAP4K2, MAP4K5, MAT2A, MBNL1, MCF2L, MDN1, MED17, MED22, MEGF8, MEIS2, MET, METAP1, MIA, MLF2, MLIP, MPRIP, MRPL1, MRPL38, MRPS10, MRPS16, MSH2, MSRB2, MTSS1, MYH10, MYL5, MYO5C, NDUFA5, NDUFB5, NDUFS7, NF2, NOA1, NONO, NPRL3, NR3C1, NUMA1, NUP214, OPHN1, ORC4, ORMDL1, OSTC, PACC1, PAK1, PAPOLA, PARK7, PBX1, PCDH7, PCDHGC3, PCOLCE, PCYT1B, PDPK1, PEBP1, PEX3, PFN1, PGD, PGK1, PGM2L1, PGPEP1, PGS1, PHLDA3, PI4KB, PIGG, PIP4K2A, PIP4P2, PLK1, PLXNC1, PNRC1, POLD1, POLH, PPID, PPP1R12A, PPT2, PRAF2, PRIM2, PRKCI, PRMT5, PRRX1, PSD3, PSMA4, PSMC5, PSME1, PTTG1IP, QKI, RAB28, RAB30, RAB35, RAB6A, RABAC1, RAC1, RAD51AP1, RAF1, RARS2, RASSF7, RBBP9, RBM28, RBM8A, RCBTB2, RETSAT, RGP1, RGS12, RGS17, RGS19, RIMS2, RNF13, RNGTT, ROPN1B, RPA3, RPAP3, RPL22, RPL23A, RPS20, RPS6, RPTOR, RRAGD, RRP1, RSF1, RSL24D1, SAFB, SALL3, SATB1, SCAMP5, SCRN3, SDC2, SDHD, SELENOO, SERPINE2, SFPQ, SGCE, SHC1, SHMT2, SIAH1, SLC1A5, SLC2A10, SMARCC2, SNRNP200, SNRPD3, SOS1, SRRM2, SRSF7, SSRP1, STC2, STK38L, STX7, TAOK1, TAP2, TARBP2, TASOR2, TBC1D5, TCEAL4, TDG, TELO2, TERF1, TIMM8A, TIMM8B, TLN1, TMEM107, TMEM144, TMEM243, TMEM62, TMEM87A, TNIP2, TOB1, TOMM22, TP53INP2, TPI1, TSG101, TSPAN31, TTC39A, TTC39B, TUG1, UBE2C, UBE2K, UBE3A, UBE3C, UBL4A, UHRF1, UNG, URB1, UROD, USP14, USP7, VAMP3, VANGL2, VEGFB, VEZF1, WDR17, WDR46, WWP1, XPC, YWHAG, ZBTB35, ZDHHC5, ZDHHC9, ZFTRAF1, ZNF239, ZNF3, ZNF318, ZNF641, ZNF682, ZNF827, ZYX

Column: NIHMS882515-supplement-Supp_Table_4.xlsx-GSEA_Genesets_Analyzed-NDUFA9
Caption: to annotate differentially enriched biological pathways (Fig. 2b, c, Extended Data Fig. 4, and **Supplementary Table 4a–f**)
Genes (370): AAAS, ABL1, ABTB2, ACOT9, ACYP1, ADAM19, ADAMTS13, ADD1, ADRM1, AGO1, AK2, AKAP11, ANGPTL7, AP1B1, AP3S1, APAF1, APBB1, APEX1, APOE, APOM, APOOL, ARHGEF1, ARHGEF18, ARID4A, ARL6IP5, ARLN, ASCC1, ATF3, ATG13, ATP2C1, ATP6V1A, ATP9B, AURKB, BAALC, BACE2, BAG1, BANP, BARD1, BAX, BCAR1, BICC1, BPNT1, BTG2, BUB1B, CACFD1, CACNB3, CAPRIN2, CASP8, CBX8, CBY1, CCND1, CD63, CD82, CDC20, CDC25A, CDC42, CDC5L, CDCA4, CDH7, CDIP1, CDK8, CDKL1, CELSR2, CENPM, CEP55, CEP83, CERT1, CFLAR, CHAF1A, CHRNA10, CHUK, CIT, CLK1, CNOT12, COL5A2, COL6A1, CORO1B, CRYZ, CTNNAL1, CTSV, CXXC5, CYB5R1, CYCS, CYP27A1, DAG1, DCAF4, DCAF8, DCPS, DDB1, DGAT1, DHRS2, DHTKD1, DNAJB1, DNAJB5, DNPH1, DOCK7, DOCK9, DPYSL2, DUS1L, DUSP2, E2F3, EIF2B3, EIF2B4, EIF3A, EIF4E2, ELL2, ELOVL5, ELOVL6, EMID1, ENPP1, ENPP3, ENY2, EOGT, EPHB3, F3, FAM163A, FASTK, FBXW2, FN1, FNBP1, FNBP1L, FTH1, FURIN, FZD7, FZR1, GALT, GBP2, GLRB, GLS, GNA12, GNAI1, GNL3, GPX3, GTF3C3, HAS2, HCFC1R1, HDAC2, HDAC5, HDAC8, HEATR5A, HES4, HEY1, HINT1, HLA-DMA, HLTF, HNRNPAB, HOOK2, HPS4, HSPA1A, ID4, IFNGR2, IFRD1, IGFBP4, IMPDH2, INAVA, INTS12, IRAK2, IRF2, IRF3, ITGA4, JAM3, KCNAB2, KIAA1217, KIF16B, KIF1B, KRCC1, KYAT3, LDHA, LGALSL, LHFPL6, LIMK1, LIMS2, LMNB1, LPXN, LRPPRC, LRRFIP2, LTB4R, MAML1, MAN1C1, MAN2A1, MAP3K3, MAP4K1, MAPK6, MAPKAPK3, MATN2, MBOAT2, MCM6, ME3, MED13L, MEGF9, MET, MRPL15, MSANTD3, MTNAP1, MTREX, MTRF1, MUL1, MXRA7, MXRA8, MYO16, NAMPT, NAPG, NCOA6, NDRG1, NDST1, NDUFS7, NEK4, NF2, NPNT, NRARP, NSUN2, NUDT1, NUSAP1, OMA1, PAFAH1B1, PAK1, PBX1, PCBP2, PCBP4, PCDH20, PCID2, PDE4DIP, PDK1, PDZRN3, PEPD, PES1, PEX7, PFKL, PFN2, PGF, PGLS, PHF6, PHLDA2, PINK1, PIP4K2A, PKN2, PLA2G4A, PLAGL2, PLK2, PLSCR1, PLXNB3, PLXNC1, POLG, POMT1, POU6F1, PPA2, PPARD, PPIF, PPIL1, PPP1R2, PPP2CA, PRDX6, PRIM1, PRKD1, PROCR, PRPF18, PRPS1, PRSS23, PSKH1, PSMA5, PSME2, PTCH1, PTGES2, PTPRD, PTPRE, PUM1, PURG, RAB15, RABGAP1L, RAD54L, RAE1, RAP1A, RAP1GAP, RASGRP1, RB1, RBBP7, RCN2, RELB, RHOB, RHOBTB1, RNF122, RNF14, RNF145, RNH1, RNPS1, RO60, RPL22, RPS21, RSF1, RTCA, RTN4R, S100A6, SAR1A, SAR1B, SCCPDH, SDC2, SET, SGK1, SHISA5, SHQ1, SIAE, SIAH2, SKAP2, SLC16A3, SLC23A2, SLC25A13, SLC25A33, SLC25A40, SLC31A1, SMAD4, SMARCE1, SNRPA, SNTB2, SOAT1, SOS1, SOX4, SP110, SPEF2, SPINT1, SRD5A1, SREBF1, SRSF6, ST3GAL4, STARD7, STEAP1, STK17A, SVIL, SYT11, TBC1D8, TDG, TENT5A, TFAP4, TGFBR2, TGIF2, TLE3, TMEM100, TMEM120A, TMEM62, TMSB15A, TMX2, TNS3, TOMM40, TOR3A, TPD52L1, TPD52L2, TRAPPC1, TRAPPC5, TRIB2, TST, TUBA4A, TUBB2B, UBB, UBE2L6, UBE2N, UBN1, UBR2, UCP2, UHRF1, USP10, VHL, WASHC3, WDR1, WDR91, WIPI2, YWHAE, ZBTB33, ZDHHC7, ZNF10, ZNF117, ZNF2
